Gene lists read by software from the paper's tables and supplementary files (Rummagene). Names were converted to human gene symbols, whatever the organism studied; row order is not kept.

Genes (50): ACO1 ACSF2 ACSL3 ACSL4 ACVR1B AGPAT3 AIFM2 AKR1C1 AKR1C2 AKR1C3 ALB ALOX12 ALOX12B ALOX15 ALOX15B ALOX5 ALOXE3 ANGPTL7 ANO6 ARRDC3 ASNS ATF3 ATF4 ATG13 ATG16L1 ATG3 ATG4D ATG5 ATG7 ATM ATP5MC3 ATP6V1G2 AURKA BACH1 BAP1 BECN1 BID BMAL1 BNIP3 BRD4 CA9 CAPG CARS1 CAV1 CBS CD44 CDKN1A CDKN2A CDO1 CEBPG
Column: 12935_2021_2389_MOESM1_ESM.docx-0-ABCC1
Caption: of 507 PTC patients were downloaded from the TCGA database (https://portal.gdc.cancer.gov/repository). The dataset included 5**1**  Additional file 1. A list of 259 ferroptosis-related genes identified from FerrDb

Genes (48): CHMP5 CHMP6 CISD1 CISD2 CS CXCL2 CYBB DDIT3 DDIT4 DNAJB6 DPP4 DRD4 DRD5 DUOX1 DUOX2 DUSP1 EGFR EGLN2 EIF2AK4 EIF2S1 ELAVL1 EMC2 ENPP2 EPAS1 FADS2 FANCD2 FBXW7 FH FLT3 FTH1 FTL FTMT G6PD GABARAPL1 GABARAPL2 GABPB1 GCH1 GCLC GDF15 GLS2 GOT1 GPT2 GPX2 GPX4 HAMP HBA1 HELLS HERPUD1
Column: 12935_2021_2389_MOESM1_ESM.docx-0-CHAC1

Genes (38): HAVCR1 HIF1A HILPDA HMGB1 HMOX1 HNF4A HRAS HSD17B11 HSF1 HSPA5 HSPB1 IDH1 IFNG IL33 IL6 IREB2 ISCU JDP2 JUN KEAP1 KLHL24 KRAS LAMP2 LONP1 LPCAT3 LPIN1 LURAP1L MAFG MAP1LC3A MAP3K5 MAPK1 MAPK14 MAPK3 MAPK8 MAPK9 MIOX MT1G MT3
Column: 12935_2021_2389_MOESM1_ESM.docx-0-HIC1

Genes (51): MTOR MUC1 MYB NCF2 NCOA4 NF2 NFE2L2 NFS1 NGB NNMT NOS2 NOX1 NOX3 NOX4 NOX5 NQO1 NRAS OTUB1 OXSR1 PANX1 PCK2 PEBP1 PGD PHKG2 PIK3CA PLIN2 PLIN4 PML PRDX1 PRDX6 PRKAA1 PRKAA2 PROM2 PSAT1 PTGS2 RB1 RELA RGS4 RIPK1 RPL8 RRM2 SAT1 SCD SCP2 SELENOS SESN2 SETD1B SIRT1 SLC1A4 SLC1A5 SLC2A1
Column: 12935_2021_2389_MOESM1_ESM.docx-0-MTDH

Genes (48): SLC2A14 SLC2A3 SLC2A6 SLC2A8 SLC38A1 SLC3A2 SLC40A1 SLC7A11 SLC7A5 SNX4 SOCS1 SP1 SQSTM1 SRC SRXN1 STAT3 STEAP3 STMN1 TF TFAP2C TFR2 TFRC TGFBR1 TLR4 TMBIM4 TNFAIP3 TP53 TP63 TRIB3 TSC22D3 TUBE1 TXNIP TXNRD1 UBC ULK1 ULK2 VDAC2 VEGFA VLDLR WIPI1 WIPI2 XBP1 YWHAE YY1AP1 ZEB1 ZFP36 ZFP69B ZNF419
Column: 12935_2021_2389_MOESM1_ESM.docx-0-SLC2A12

Paper: PMC8670268
